Paper: PMC11259242
Source: Rummagene, which extracts columns of genes from supplementary tables. Genes are given as human symbols even where the study used another organism, and not in the table's order.

Column: str-55-2045-s001.xlsx-Table_S4-Table_S4_Full_results_for_all_proteins_tested_with_MR
Genes (1034): AARSD1, ABHD14B, ACAA1, ACAN, ACOX1, ACP5, ACP6, ACTA2, ACVRL1, ADA, ADA2, ADAM15, ADAM23, ADAM8, ADAMTS13, ADAMTS15, ADAMTS16, ADAMTS8, ADGRB3, ADGRE2, ADGRE5, ADGRG1, ADH4, AFP, AGER, AGR2, AGRN, AGXT, AHCY, AIF1, AKR1B1, AKR1C4, AKT3, ALCAM, ALDH1A1, ALDH3A1, ALPP, AMBN, AMIGO2, AMY2A, AMY2B, ANG, ANGPT1, ANGPT2, ANGPTL1, ANGPTL2, ANGPTL3, ANGPTL4, ANKRD54, ANPEP, ANXA11, ANXA5, AOC1, AOC3, APEX1, APOH, APOM, APP, APRT, AREG, ARG1, ARHGAP25, ARSA, ARSB, ART3, ASAH2, ASGR1, ATP5IF1, ATXN10, AXIN1, AXL, AZU1, B4GALT1, B4GAT1, BAG3, BAIAP2, BANK1, BCAM, BCAN, BCR, BID, BIN2, BLMH, BMP6, BOC, BPIFB1, BSG, BST1, BST2, BTC, BTN2A1, BTN3A2, C1QA, C1QTNF1, C2, C2CD2L, C4BPB, CA1, CA11, CA12, CA13, CA2, CA3, CA4, CA5A, CA6, CALB1, CALB2, CALCA, CALCOCO1, CAMKK1, CANT1, CAPG, CARHSP1, CASP10, CASP3, CASP8, CBLIF, CBLN4, CC2D1A, CCDC80, CCL11, CCL13, CCL14, CCL15, CCL16, CCL17, CCL18, CCL19, CCL2, CCL20, CCL21, CCL22, CCL23, CCL24, CCL25, CCL26, CCL27, CCL28, CCL3, CCL5, CCL7, CCL8, CCN1, CCN2, CCN3, CCN4, CCN5, CCS, CD109, CD14, CD160, CD163, CD164, CD177, CD200, CD200R1, CD207, CD209, CD22, CD27, CD274, CD276, CD28, CD2AP, CD300C, CD300E, CD300LF, CD300LG, CD302, CD33, CD38, CD4, CD40, CD46, CD48, CD5, CD55, CD58, CD59, CD6, CD69, CD74, CD79B, CD83, CD84, CD8A, CDC27, CDCP1, CDH15, CDH17, CDH2, CDH5, CDH6, CDHR1, CDHR2, CDHR5, CDKN1A, CDNF, CDON, CDSN, CEACAM1, CEACAM21, CEACAM5, CEACAM8, CEBPB, CELA3A, CEP20, CEP43, CEP85, CERT1, CES1, CES3, CGREF1, CHAC2, CHGB, CHI3L1, CHIT1, CHL1, CHMP1A, CHRDL2, CIAPIN1, CKAP4, CLEC10A, CLEC11A, CLEC14A, CLEC1A, CLEC1B, CLEC4A, CLEC4C, CLEC4D, CLEC4G, CLEC5A, CLEC6A, CLEC7A, CLIP2, CLPS, CLUL1, CNDP1, CNPY4, CNTN1, CNTN2, CNTN3, CNTN4, CNTN5, CNTNAP2, COL18A1, COL4A1, COL6A3, COMP, COMT, CPA1, CPA2, CPB1, CPE, CPM, CPPED1, CPVL, CPXM1, CR2, CRACR2A, CRADD, CREG1, CRELD2, CRH, CRHBP, CRIM1, CRIP2, CRIPTO, CRISP2, CRNN, CRTAC1, CRTAM, CSF1, CST3, CST5, CST6, CST7, CTF1, CTRB1, CTSB, CTSC, CTSD, CTSF, CTSH, CTSL, CTSO, CTSS, CTSV, CTSZ, CX3CL1, CXADR, CXCL1, CXCL10, CXCL11, CXCL12, CXCL13, CXCL14, CXCL17, CXCL5, CXCL6, CXCL8, CXCL9, DAG1, DAPP1, DBI, DBNL, DCBLD2, DCTPP1, DCXR, DDAH1, DDC, DKK1, DKK3, DKK4, DKKL1, DLK1, DLL1, DNAJB1, DNER, DNMBP, DNPH1, DOK2, DPEP1, DPP4, DPP6, DPP7, DPT, DPY30, DRAXIN, DSC2, DSG2, DSG3, DSG4, DTX3, EBAG9, EDAR, EDIL3, EFEMP1, EFNA1, EGF, EGFL7, EGFR, EGLN1, ELOA, ENAH, ENG, ENO2, ENPP2, ENPP5, ENPP7, ENTPD2, ENTPD5, ENTPD6, EPHA1, EPHA2, EPHB4, EPHB6, EPHX2, EPS8L2, ERBB2, ERBB4, EREG, ESM1, EZR, F11R, F2R, F3, F7, FABP1, FABP2, FABP4, FABP5, FABP6, FABP9, FADD, FAM3B, FAM3C, FAP, FASLG, FBP1, FCAR, FCER2, FCGR2A, FCGR2B, FCGR3B, FCN2, FCRL1, FCRL2, FCRL3, FCRL5, FCRL6, FCRLB, FES, FETUB, FGF2, FGF21, FGF23, FGF5, FGFBP1, FGFR2, FGR, FHIT, FIS1, FKBP1B, FKBP4, FKBP5, FLRT2, FLT3, FLT4, FOLR1, FOLR2, FOLR3, FOXO1, FRZB, FST, FSTL3, FUCA1, FURIN, FUT8, FXN, FXYD5, GAL, GALNT10, GALNT2, GALNT3, GAS6, GBP2, GCNT1, GDF15, GDNF, GFAP, GFER, GFRA1, GFRA2, GFRA3, GGH, GGT1, GGT5, GHRL, GLB1, GLO1, GLRX, GLT8D2, GNLY, GP1BA, GP2, GP6, GPA33, GPC1, GPC5, GPNMB, GPR37, GRAP2, GRK5, GRN, GSTA1, GSTA3, GSTP1, GZMA, GZMB, GZMH, HAVCR1, HBQ1, HCLS1, HDGF, HEBP1, HEXIM1, HGF, HLA-DRA, HLA-E, HMBS, HMOX1, HMOX2, HNMT, HPCAL1, HPGDS, HS3ST3B1, HS6ST1, HSPB1, HSPG2, HYAL1, HYOU1, ICAM1, ICAM3, ICAM4, ICAM5, ICOSLG, IDI2, IDUA, IFNGR1, IFNGR2, IFNL1, IFNLR1, IGF1R, IGF2R, IGFBP2, IGFBP3, IGFBP6, IGFBP7, IGFBPL1, IGSF3, IGSF8, IL10, IL10RA, IL10RB, IL12B, IL12RB1, IL15RA, IL16, IL17C, IL17D, IL17F, IL17RA, IL17RB, IL18, IL18BP, IL18R1, IL19, IL1R1, IL1R2, IL1RAP, IL1RN, IL22RA1, IL2RA, IL32, IL33R, IL34, IL36R, IL4R, IL5RA, IL6R, IL6ST, IL7, IL7R, IMPA1, INHBC, IPCEF1, IQGAP2, ISLR2, ISM1, ITGA11, ITGA6, ITGAM, ITGAV, ITGB2, ITGB5, ITGB6, ITGB7, ITIH3, JAM2, KAZALD1, KDR, KEL, KIR2DL3, KIR3DL1, KIRREL2, KIT, KITLG, KLB, KLK1, KLK10, KLK11, KLK12, KLK13, KLK14, KLK4, KLK6, KLK8, KRT19, KRT5, KYAT1, KYNU, LAG3, LAIR1, LAIR2, LAMA4, LAMP3, LAYN, LBP, LCN2, LEFTY2, LEPR, LGALS1, LGALS3, LGALS4, LGALS8, LGALS9, LGMN, LHB, LHPP, LIFR, LILRA2, LILRA5, LILRB1, LILRB2, LILRB4, LILRB5, LPCAT2, LPL, LPO, LRIG1, LRP11, LRPAP1, LRRC25, LRRN1, LSP1, LTA, LTA4H, LTBP2, LTBP3, LTBR, LXN, LY6D, LY75, LY9, LY96, LYAR, LYPD3, LYPD8, MANF, MANSC1, MAP4K5, MAPK9, MARCO, MASP1, MATN2, MATN3, MAVS, MAX, MCAM, MCFD2, MDGA1, MEGF10, MEGF9, MEP1B, MEPE, MERTK, MFGE8, MGLL, MGMT, MIA, MILR1, MITD1, MLN, MME, MMP1, MMP10, MMP12, MMP7, MMP8, MMP9, MOG, MPHOSPH8, MPI, MPO, MSLN, MSMB, MSR1, MSRA, MUC13, MUC16, MYO9B, MYOC, MZB1, NAAA, NADK, NBL1, NCAM1, NCAM2, NCAN, NCF2, NCR1, NCS1, NECTIN2, NECTIN4, NELL1, NFASC, NFATC1, NFKBIE, NID1, NID2, NINJ1, NMNAT1, NOMO1, NOS1, NPDC1, NPPB, NPTX1, NPTXR, NRCAM, NRP1, NRP2, NRTN, NSFL1C, NT5C3A, NT5E, NTF3, NTRK3, NUB1, NUCB2, NUDT2, NUDT5, OBP2B, ODAM, OGN, OLR1, OMD, OMG, OSCAR, OSM, OSMR, OXT, P4HB, PADI2, PADI4, PAEP, PAG1, PAM, PAMR1, PAPPA, PARK7, PARP1, PBLD, PCDH1, PCDH17, PCOLCE, PCSK9, PDCD1, PDCD1LG2, PDCD5, PDCD6, PDGFC, PDGFRA, PEAR1, PFKFB2, PGF, PGLYRP1, PI3, PIGR, PIK3AP1, PIK3IP1, PILRA, PILRB, PKLR, PLA2G15, PLA2G1B, PLA2G2A, PLA2G4A, PLAT, PLAU, PLAUR, PLIN3, PLTP, PLXDC1, PLXNA4, PLXNB2, PM20D1, PMVK, PNLIPRP2, PODXL, PODXL2, PON2, PON3, PPCDC, PRDX1, PRDX3, PRDX6, PRELP, PRKAB1, PROK1, PRSS2, PRSS27, PRSS8, PRTFDC1, PRTG, PRTN3, PSG1, PSMD9, PSME1, PSME2, PSRC1, PTGDS, PTN, PTPRF, PTPRM, PTPRN2, PTPRS, PTS, PTX3, PVALB, PVR, PXN, QDPR, QPCT, RAB6A, RABEPK, RABGAP1L, RARRES1, RARRES2, RASSF2, RBKS, RBP2, RBP5, REG1A, REG1B, REG3A, REG4, RELT, REN, RET, RETN, RGMA, RGMB, RIGI, RILP, RNASE3, RNASET2, ROBO1, ROBO2, ROR1, RRM2B, RSPO1, RSPO3, RTBDN, RTN4R, RWDD1, S100A11, S100A12, S100A16, S100A4, S100P, SAMD9L, SCAMP3, SCARA5, SCARB2, SCARF1, SCARF2, SCG3, SCGB1A1, SCGB3A2, SCGN, SCLY, SCRN1, SDC1, SELE, SELP, SELPLG, SEMA3F, SEMA4D, SEMA7A, SEPTIN9, SERPINA11, SERPINA12, SERPINA9, SERPINB1, SERPINB5, SERPINB6, SERPINB8, SERPINB9, SERPINE1, SESTD1, SETMAR, SEZ6L, SEZ6L2, SF3B4, SFRP1, SFTPA1, SFTPA2, SFTPD, SH2B3, SHMT1, SIAE, SIGLEC1, SIGLEC10, SIGLEC5, SIGLEC6, SIGLEC7, SIGLEC9, SIRPA, SIRPB1, SIRT2, SKAP1, SLAMF1, SLAMF6, SLAMF7, SLAMF8, SLC16A1, SLC27A4, SLC39A14, SLC39A5, SLIT2, SLITRK6, SMOC1, SMOC2, SMPD1, SMPDL3A, SNAP29, SNCG, SNX9, SOD1, SOD2, SORCS2, SORD, SORT1, SOST, SPARCL1, SPINK1, SPINK4, SPINK5, SPINK6, SPINT1, SPINT2, SPOCK1, SPON1, SPON2, SPP1, SPRY2, SSC4D, SSC5D, ST3GAL1, ST6GAL1, STC1, STC2, STK4, STX16, STX8, SULT1A1, SULT2A1, SUMF2, SUSD2, TACSTD2, TAFA5, TBC1D17, TBC1D23, TBCC, TCL1A, TCN2, TDRKH, TEK, TFF1, TFF2, TFPI, TFPI2, TFRC, TGFA, TGFB1, TGFBI, TGFBR3, TGM2, THBD, THBS2, THBS4, THOP1, THPO, THY1, TIE1, TIGAR, TIMD4, TIMP3, TIMP4, TINAGL1, TLR3, TMPRSS15, TMPRSS5, TNC, TNFAIP8, TNFRSF10A, TNFRSF10B, TNFRSF11A, TNFRSF11B, TNFRSF12A, TNFRSF13B, TNFRSF14, TNFRSF19, TNFRSF1A, TNFRSF1B, TNFRSF4, TNFRSF6B, TNFRSF8, TNFRSF9, TNFSF10, TNFSF11, TNFSF12, TNFSF13, TNFSF13B, TNFSF14, TNR, TNXB, TP53, TPMT, TPPP3, TRAF2, TREM2, TREML2, TRIM5, TST, TXNDC15, TXNDC5, TYMP, TYRO3, ULBP2, UMOD, USP8, UXS1, VAMP5, VASH1, VASN, VAT1, VCAM1, VCAN, VEGFA, VEGFC, VMO1, VNN2, VSIR, VSTM1, VSTM2L, VTCN1, VWA1, VWF, WARS1, WASF1, WASF3, WFDC2, WFIKKN1, WFIKKN2, WIF1, WNT9A, WWP2, XCL1, XRCC4, YES1, ZBTB16

Column: str-55-2045-s001.xlsx-Table_S5-Table_S5_Colocalization_results_for_subsequent_and_incidence_results
Genes (9): CCL27, CST6, FGF5, FURIN, GRK5, IL19, MMP12, SCARA5, TNFRSF14

Column: str-55-2045-s001.xlsx-Table_S6-Unnamed_1
Genes (12): ADAMTS13, CCL27, CGREF1, COMT, CST6, EGFR, FGF5, FURIN, IL19, MMP12, SCARA5, TNFRSF14

Column: str-55-2045-s001.xlsx-Table_S7-Table_S7_F-statistics_for_instrumental_variables
Genes (1153): AARSD1, ABHD14B, ACAA1, ACAN, ACOX1, ACP5, ACP6, ACTA2, ACVRL1, ACY1, ADA, ADA2, ADAM15, ADAM22, ADAM23, ADAM8, ADAMTS13, ADAMTS15, ADAMTS16, ADAMTS8, ADGRB3, ADGRE2, ADGRE5, ADGRG1, ADH4, ADM, AFP, AGER, AGR2, AGRN, AGRP, AGXT, AHCY, AIF1, AKR1B1, AKR1C4, AKT3, ALCAM, ALDH1A1, ALDH3A1, ALPP, AMBN, AMBP, AMIGO2, AMN, AMY2A, AMY2B, ANG, ANGPT1, ANGPT2, ANGPTL1, ANGPTL2, ANGPTL3, ANGPTL4, ANGPTL7, ANKRD54, ANPEP, ANXA11, ANXA3, ANXA5, AOC1, AOC3, APBB1IP, APEX1, APOH, APOM, APP, APRT, AREG, ARG1, ARHGAP25, ARSA, ARSB, ART3, ASAH2, ASGR1, ATOX1, ATP5IF1, ATXN10, AXIN1, AXL, AZU1, B4GALT1, B4GAT1, BAG3, BAIAP2, BANK1, BCAM, BCAN, BCR, BID, BIN2, BIRC2, BLMH, BLVRB, BMP6, BOC, BPIFB1, BSG, BST1, BST2, BTC, BTN2A1, BTN3A2, C19orf12, C1QA, C1QTNF1, C2, C2CD2L, C4BPB, CA1, CA11, CA12, CA13, CA14, CA2, CA3, CA4, CA5A, CA6, CA9, CALB1, CALB2, CALCA, CALCOCO1, CAMKK1, CANT1, CAPG, CARHSP1, CASP10, CASP3, CASP8, CBLIF, CBLN4, CC2D1A, CCDC80, CCL11, CCL13, CCL14, CCL15, CCL16, CCL17, CCL18, CCL19, CCL2, CCL20, CCL21, CCL22, CCL23, CCL24, CCL25, CCL26, CCL27, CCL28, CCL3, CCL4, CCL5, CCL7, CCL8, CCN1, CCN2, CCN3, CCN4, CCN5, CCS, CD109, CD14, CD160, CD163, CD164, CD177, CD1C, CD200, CD200R1, CD207, CD209, CD22, CD244, CD27, CD274, CD276, CD28, CD2AP, CD300C, CD300E, CD300LF, CD300LG, CD302, CD33, CD34, CD38, CD4, CD40, CD46, CD48, CD5, CD55, CD58, CD59, CD6, CD63, CD69, CD70, CD74, CD79B, CD83, CD84, CD8A, CDC27, CDCP1, CDH15, CDH17, CDH2, CDH3, CDH5, CDH6, CDHR1, CDHR2, CDHR5, CDKN1A, CDNF, CDON, CDSN, CEACAM1, CEACAM21, CEACAM5, CEACAM8, CEBPB, CELA3A, CEP20, CEP43, CEP85, CERT1, CES1, CES2, CES3, CGREF1, CHAC2, CHGB, CHI3L1, CHIT1, CHL1, CHMP1A, CHRDL2, CIAPIN1, CKAP4, CLC, CLEC10A, CLEC11A, CLEC14A, CLEC1A, CLEC1B, CLEC4A, CLEC4C, CLEC4D, CLEC4G, CLEC5A, CLEC6A, CLEC7A, CLIP2, CLMP, CLPS, CLSTN2, CLUL1, CNDP1, CNPY4, CNTN1, CNTN2, CNTN3, CNTN4, CNTN5, CNTNAP2, COL18A1, COL1A1, COL4A1, COL6A3, COL9A1, COLEC12, COMP, COMT, CPA1, CPA2, CPB1, CPE, CPM, CPPED1, CPVL, CPXM1, CR2, CRACR2A, CRADD, CREG1, CRELD2, CRH, CRHBP, CRIM1, CRIP2, CRIPTO, CRISP2, CRNN, CRTAC1, CRTAM, CSF1, CSF3, CST3, CST5, CST6, CST7, CSTB, CTF1, CTRB1, CTRC, CTSB, CTSC, CTSD, CTSF, CTSH, CTSL, CTSO, CTSS, CTSV, CTSZ, CX3CL1, CXADR, CXCL1, CXCL10, CXCL11, CXCL12, CXCL13, CXCL14, CXCL16, CXCL17, CXCL5, CXCL6, CXCL8, CXCL9, DAG1, DAPP1, DARS1, DBI, DBNL, DCBLD2, DCTPP1, DCXR, DDAH1, DDC, DDR1, DECR1, DFFA, DKK1, DKK3, DKK4, DKKL1, DLK1, DLL1, DNAJB1, DNER, DNMBP, DNPH1, DOK2, DPEP1, DPEP2, DPP10, DPP4, DPP6, DPP7, DPT, DPY30, DRAXIN, DSC2, DSG2, DSG3, DSG4, DTX3, EBAG9, ECE1, EDAR, EDIL3, EFEMP1, EFNA1, EFNA4, EGF, EGFL7, EGFR, EGLN1, ELOA, ENAH, ENG, ENO1, ENO2, ENPP2, ENPP5, ENPP7, ENTPD2, ENTPD5, ENTPD6, EPHA1, EPHA2, EPHB4, EPHB6, EPHX2, EPO, EPS8L2, ERBB2, ERBB3, ERBB4, EREG, ERP44, ESAM, ESM1, EZR, F11R, F2R, F3, F7, FABP1, FABP2, FABP4, FABP5, FABP6, FABP9, FADD, FAM3B, FAM3C, FAP, FAS, FASLG, FBP1, FCAR, FCER2, FCGR2A, FCGR2B, FCGR3B, FCN2, FCRL1, FCRL2, FCRL3, FCRL5, FCRL6, FCRLB, FES, FETUB, FGF2, FGF21, FGF23, FGF5, FGFBP1, FGFR2, FGR, FHIT, FIS1, FKBP1B, FKBP4, FKBP5, FKBP7, FLRT2, FLT1, FLT3, FLT4, FOLR1, FOLR2, FOLR3, FOXO1, FRZB, FST, FSTL3, FUCA1, FURIN, FUT8, FXN, FXYD5, GAL, GALNT10, GALNT2, GALNT3, GALNT7, GAS6, GBP2, GBP4, GCNT1, GDF15, GDNF, GFAP, GFER, GFRA1, GFRA2, GFRA3, GGH, GGT1, GGT5, GHRL, GLB1, GLO1, GLRX, GLT8D2, GMPR, GNLY, GOLM2, GP1BA, GP2, GP6, GPA33, GPC1, GPC5, GPNMB, GPR37, GRAP2, GRK5, GRN, GSTA1, GSTA3, GSTP1, GUCA2A, GUSB, GZMA, GZMB, GZMH, HAGH, HAVCR1, HAVCR2, HBQ1, HCLS1, HDGF, HEBP1, HEXIM1, HGF, HLA-DRA, HLA-E, HMBS, HMOX1, HMOX2, HNMT, HPCAL1, HPGDS, HS3ST3B1, HS6ST1, HSPA1A, HSPB1, HSPG2, HYAL1, HYOU1, ICAM1, ICAM2, ICAM3, ICAM4, ICAM5, ICOSLG, IDI2, IDUA, IFNGR1, IFNGR2, IFNL1, IFNLR1, IGF1R, IGF2R, IGFBP2, IGFBP3, IGFBP6, IGFBP7, IGFBPL1, IGSF3, IGSF8, IL10, IL10RA, IL10RB, IL12B, IL12RB1, IL15RA, IL16, IL17C, IL17D, IL17F, IL17RA, IL17RB, IL18, IL18BP, IL18R1, IL19, IL1R1, IL1R2, IL1RAP, IL1RN, IL20RA, IL22RA1, IL2RA, IL32, IL33, IL33R, IL34, IL36R, IL4R, IL5RA, IL6R, IL6ST, IL7, IL7R, IMPA1, INHBC, INPP1, IPCEF1, IQGAP2, IRAK4, ISLR2, ISM1, ITGA11, ITGA6, ITGAM, ITGAV, ITGB2, ITGB5, ITGB6, ITGB7, ITIH3, JAM2, KAZALD1, KDR, KEL, KIR2DL3, KIR3DL1, KIRREL2, KIT, KITLG, KLB, KLK1, KLK10, KLK11, KLK12, KLK13, KLK14, KLK4, KLK6, KLK8, KLRB1, KLRD1, KRT19, KRT5, KYAT1, KYNU, LACTB2, LAG3, LAIR1, LAIR2, LAMA4, LAMP3, LAYN, LBP, LCN2, LEFTY2, LEPR, LGALS1, LGALS3, LGALS4, LGALS8, LGALS9, LGMN, LHB, LHPP, LIFR, LILRA2, LILRA5, LILRB1, LILRB2, LILRB4, LILRB5, LPCAT2, LPL, LPO, LRIG1, LRP11, LRPAP1, LRRC25, LRRN1, LSP1, LTA, LTA4H, LTBP2, LTBP3, LTBR, LXN, LY6D, LY75, LY9, LY96, LYAR, LYPD3, LYPD8, MAD1L1, MANF, MANSC1, MAP4K5, MAPK9, MARCO, MASP1, MATN2, MATN3, MAVS, MAX, MCAM, MCFD2, MDGA1, MDK, MEGF10, MEGF9, MEP1B, MEPE, MERTK, MET, METAP1D, MFAP5, MFGE8, MGLL, MGMT, MIA, MIF, MILR1, MITD1, MLN, MME, MMP1, MMP10, MMP12, MMP13, MMP3, MMP7, MMP8, MMP9, MOG, MPHOSPH8, MPI, MPO, MSLN, MSMB, MSR1, MSRA, MSTN, MUC13, MUC16, MVK, MYO9B, MYOC, MZB1, NAAA, NADK, NBL1, NBN, NCAM1, NCAM2, NCAN, NCF2, NCR1, NCS1, NECTIN2, NECTIN4, NELL1, NELL2, NFASC, NFATC1, NFKBIE, NID1, NID2, NINJ1, NME3, NMNAT1, NOMO1, NOS1, NOTCH1, NOTCH3, NPDC1, NPPB, NPTX1, NPTXR, NPY, NRCAM, NRP1, NRP2, NRTN, NSFL1C, NT5C3A, NT5E, NTF3, NTRK2, NTRK3, NUB1, NUCB2, NUDT2, NUDT5, OBP2B, ODAM, OGFR, OGN, OLR1, OMD, OMG, OPTC, OSCAR, OSM, OSMR, OXT, P4HB, PADI2, PADI4, PAEP, PAG1, PAM, PAMR1, PAPPA, PARK7, PARP1, PBLD, PCDH1, PCDH17, PCOLCE, PCSK9, PDCD1, PDCD1LG2, PDCD5, PDCD6, PDGFA, PDGFC, PDGFRA, PDGFRB, PEAR1, PEBP1, PFKFB2, PGF, PGLYRP1, PI3, PIGR, PIK3AP1, PIK3IP1, PILRA, PILRB, PKLR, PLA2G10, PLA2G15, PLA2G1B, PLA2G2A, PLA2G4A, PLA2G7, PLAT, PLAU, PLAUR, PLIN1, PLIN3, PLTP, PLXDC1, PLXNA4, PLXNB2, PM20D1, PMVK, PNLIPRP2, PODXL, PODXL2, PON2, PON3, PPCDC, PRCP, PRDX1, PRDX3, PRDX5, PRDX6, PRELP, PRKAB1, PROC, PROK1, PRSS2, PRSS27, PRSS8, PRTFDC1, PRTG, PRTN3, PSG1, PSMD9, PSME1, PSME2, PSMG3, PSRC1, PTGDS, PTH1R, PTK7, PTN, PTPRF, PTPRM, PTPRN2, PTPRS, PTS, PTX3, PVALB, PVR, PXN, QDPR, QPCT, RAB6A, RABEPK, RABGAP1L, RAD23B, RARRES1, RARRES2, RASSF2, RBKS, RBP2, RBP5, REG1A, REG1B, REG3A, REG4, RELT, REN, RET, RETN, RGMA, RGMB, RHOC, RIGI, RILP, RNASE3, RNASET2, ROBO1, ROBO2, ROR1, RRM2B, RSPO1, RSPO3, RTBDN, RTN4R, RWDD1, S100A11, S100A12, S100A16, S100A4, S100P, SAMD9L, SCAMP3, SCARA5, SCARB2, SCARF1, SCARF2, SCG3, SCGB1A1, SCGB3A2, SCGN, SCLY, SCRN1, SDC1, SDC4, SELE, SELP, SELPLG, SEMA3F, SEMA4C, SEMA4D, SEMA7A, SEPTIN9, SERPINA11, SERPINA12, SERPINA9, SERPINB1, SERPINB5, SERPINB6, SERPINB8, SERPINB9, SERPINE1, SESTD1, SETMAR, SEZ6L, SEZ6L2, SF3B4, SFRP1, SFTPA1, SFTPA2, SFTPD, SH2B3, SHMT1, SIAE, SIGLEC1, SIGLEC10, SIGLEC5, SIGLEC6, SIGLEC7, SIGLEC9, SIRPA, SIRPB1, SIRT2, SKAP1, SLAMF1, SLAMF6, SLAMF7, SLAMF8, SLC16A1, SLC27A4, SLC39A14, SLC39A5, SLIT2, SLITRK6, SMOC1, SMOC2, SMPD1, SMPDL3A, SNAP29, SNCG, SNX9, SOD1, SOD2, SORCS2, SORD, SORT1, SOST, SPARC, SPARCL1, SPINK1, SPINK4, SPINK5, SPINK6, SPINT1, SPINT2, SPOCK1, SPON1, SPON2, SPP1, SPRY2, SSC4D, SSC5D, ST3GAL1, ST6GAL1, STAMBP, STC1, STC2, STK4, STX16, STX8, SULT1A1, SULT2A1, SUMF2, SUSD1, SUSD2, TACC3, TACSTD2, TAFA5, TBC1D17, TBC1D23, TBCC, TCL1A, TCN2, TDRKH, TEK, TFF1, TFF2, TFF3, TFPI, TFPI2, TFRC, TGFA, TGFB1, TGFBI, TGFBR3, TGM2, THBD, THBS2, THBS4, THOP1, THPO, THY1, TIE1, TIGAR, TIMD4, TIMP3, TIMP4, TINAGL1, TJAP1, TLR3, TMPRSS15, TMPRSS5, TNC, TNF, TNFAIP8, TNFRSF10A, TNFRSF10B, TNFRSF10C, TNFRSF11A, TNFRSF11B, TNFRSF12A, TNFRSF13B, TNFRSF13C, TNFRSF14, TNFRSF19, TNFRSF1A, TNFRSF1B, TNFRSF21, TNFRSF4, TNFRSF6B, TNFRSF8, TNFRSF9, TNFSF10, TNFSF11, TNFSF12, TNFSF13, TNFSF13B, TNFSF14, TNR, TNXB, TP53, TPMT, TPP1, TPPP3, TPSAB1, TRAF2, TREM2, TREML2, TRIM21, TRIM5, TSPAN1, TST, TXNDC15, TXNDC5, TXNRD1, TYMP, TYRO3, UBAC1, ULBP2, UMOD, USP8, UXS1, VAMP5, VASH1, VASN, VAT1, VCAM1, VCAN, VEGFA, VEGFC, VMO1, VNN2, VSIR, VSTM1, VSTM2L, VTCN1, VWA1, VWC2, VWF, WARS1, WASF1, WASF3, WFDC12, WFDC2, WFIKKN1, WFIKKN2, WIF1, WNT9A, WWP2, XCL1, XRCC4, YES1, ZBTB16

Column: str-55-2045-s001.xlsx-Table_S8-Table_S8_MR_of_drug_targets
Genes (7): ANGPT1, CCL27, FGF5, FURIN, IL19, MMP12, TFPI

Column: str-55-2045-s001.xlsx-Table_S9-Table_S9_Heterogeneity_Q_statistics
Genes (8): CCL27, CST6, FGF5, FURIN, GRK5, IL19, MMP12, SCARA5
